Gene lists read by software from the paper's tables and supplementary files (Rummagene). Names were converted to human gene symbols, whatever the organism studied; row order is not kept.

Genes (15): AKT1, BRCA1, CTNNB1, EGFR, HRAS, KRAS, MYC, NRAS, PIK3CA, PIK3CB, PIK3R1, PIK3R3, TLR4, TNF, TP53
Column: fonc-15-1692732.nxml-Table_2-Gene

Paper: PMC12616376
